Gene lists read by software from the paper's tables and supplementary files (Rummagene). Names were converted to human gene symbols, whatever the organism studied; row order is not kept.

Genes (12): CLRN1, COL28A1, ETV7, HBG2, HRK, LPL, LRRC3, MSC, NEBL, NECTIN2, SLPI, SMIM1
Column: ijms-21-08474.nxml--Gene_ID; ijms-21-08474.nxml--Gene_Name
Caption: versus non-depression, there were 19 genes differently expressed, being 6 upregulated and 13 downregulated (**Table 3**)  Different expressed genes between HD gene carrier with depression and HD gene carrier without depressionNECTIN2SMIM1CLRN1LINC00884ETV7COL28A1LPLMSCTUBBP5HBG2LINC00958AC073172.1AP002990.1NEBLRN7SKP134HRKSLPIAC005515.1LRRC3

Paper: PMC7697115
